Source: Rummagene, which extracts columns of genes from supplementary tables. Genes are given as human symbols even where the study used another organism, and not in the table's order.

Genes (5): C2 C3 C4A C5 C6
Column: S2633289224000097sup001.docx-6-Table_S7_Torsion_Angles_for_EG_NK_618_0709_0m_a_2

Paper: PMC11649374
